Gene lists read by software from the paper's tables and supplementary files (Rummagene). Names were converted to human gene symbols, whatever the organism studied; row order is not kept.

Genes (12): KLF6, ST7, ST13, RECK, CADM1, DENND2B, SDCBP, CRYBG1, MMP11, IL24, ST14, CD82
Column: main.nxml--Strategy_use
Caption: and social affective strategies, at different levels of frequency. The data are summarized in **Table 5**  Writing strategies used by the teachers1.1ST1VST2ST3NIST4ST5ST6ST7ST8ST9ST10ST11ST12ST13ST14ST15ST16ST17

Paper: PMC9976319
